Paper: PMC12619835 (part 4 of 10)
Source: Rummagene, which extracts columns of genes from supplementary tables. Genes are given as human symbols even where the study used another organism, and not in the table's order.

Column: 41467_2025_66007_MOESM8_ESM.xlsx-Common_KLF5_peaks-Gene_Name
Genes (1501): SRC MTA2 AJUBA DCTN2 MCU DUSP6 SPATA33 DDX59 CAP1 AXL NPC1 LGALS1 DBNL MECR PRSS38 RAB1A ETS2 PIK3R4 NTM CAVIN3 POLK XPC ERGIC1 PFN1 TMBIM1 ELOVL1 CEP170B CCDC97 PRMT2 FBLN2 PROC DOK7 RNF13 NHP2 ADAP1 ERBB3 USP10 BAIAP3 SNAPC3 CCNK EXOC5 CTBP2 PPP2CA TM2D1 PRXL2A ARL6IP1 RUSC1 ERGIC3 IGFBP3 PER1 MXD3 SDC1 KRT86 AHCY MGAT1 CGGBP1 CR2 RXRA NABP1 MTMR4 CEP63 MYEOV KRAS FOS TENT5B SFR1 LDLRAD1 MTMR12 TATDN1 PCYT2 EEF1A1 TMEM184A MED10 ABHD2 TINAGL1 RIOK3 KCNK5 PDP1 KCTD21 NDUFA12 TSG101 SFN MDM2 SHTN1 TCTA DKKL1 PPP1R15A CEP164 TFAP2C PID1 PARP11 SLC35H1 ID1 AP3M2 PPP1R35 EPHA2 BICDL1 TRAK1 CST7 TUBA1C FGF3 CYTH3 CATSPERG XPO1 IFNGR2 FAM161A MACROH2A1 CCDC57 TCOF1 FUT1 RTTN CORO1C STK17B JUNB PIP5KL1 TLCD5 CUEDC1 RELL1 CTH CAPNS1 ATG13 SBDS KCTD13 PCMT1 CASP9 CPAP FLYWCH1 SIAH2 EGR1 RBFOX2 GOLGA3 VPS51 BCKDHB S1PR4 HOXC13 HUS1 INTS8 SFMBT1 THAP11 MC1R ZNF629 POLI CTTNBP2NL KIF14 MARK2 MYL12A PPP1R15B HM13 PGRMC2 UQCRHL AHNAK AMN KLF9 TAOK3 TMCC1 GTF2H1 ADRA1B MBD6 THBD NRARP HYCC1 ZNF34 GIPC1 CZIB MET PITPNM1 SSR2 RTN4 COX19 TBC1D30 ZNHIT2 IPO4 FBRSL1 PCGF3 BNIP3L PARD6B NQO1 OSGIN2 PCNT ITPRID2 AP2M1 KCP HSD17B12 DHCR7 SH3GL1 CENPQ GINS4 TPD52L2 ORAI1 MYOF NAPA CDK4 ST14 TGM2 OSBPL2 UACA CTNNB1 DNAJB6 SCAND1 GOLGA5 PKNOX1 S100A16 NUDT16 TMEM44 FOXO3 DCTD EIF2B2 CACNA1E SQLE TRIB1 PLCG1 NAB2 GNAI2 DYNC1I2 SRRT DPH3 DNAJC15 ACTN4 LAMA3 VPS28 MYADM WDFY2 LZTS3 NANP AIFM2 ALDOA SFT2D3 SLC36A4 VGF ABCB9 LRATD2 ODAD1 ELMO3 NOC4L WDR59 CNTRL ERCC1 TCP11 SH2B2 FADD RAD51 CRACDL ZFHX3 THAP1 FBXL13 THAP2 GRK6 FDXR FSD1L ZNF3 DVL1 IBA57 ACAT1 TMEM131 VSIG10 DENR LZIC KLHL26 ALS2CL ARL3 AHDC1 DRC3 RAB10 DDX47 TMEM102 ZFP36L2 RHOD EFL1 GLIS2 GART ABHD11 PRPH GALNT9 PSEN1 STX7 ATP5MJ SPAG4 CLDN16 AVPI1 PDE4DIP C11orf91 TMC7 DAPK3 KLF2 CDKL2 CFAP20 CDK19 NAMPT CHRAC1 STX16 CRCP ASAP2 CHEK1 PTPRH NAGS CDC42BPG CCDC181 MATR3 WDR27 NUF2 SWI5 LARP4 CACTIN TAF1B ESYT1 DDA1 VDAC2 KALRN COQ10B TXN ARL4A EEPD1 PLA2R1 USP2 DNAJC9 OSBPL3 LTBP4 CHLSN B3GNT3 SMIM5 SLC45A4 CAPG SDR16C5 DIAPH1 MXI1 TPRG1L CRYBG2 OXSR1 PRDM1 MAFB HPS3 RHEBL1 RUNX1 RPL37 CTDSP2 TRA2B GTF2F2 CREB3L2 MAPK11 CBL CAV2 LGALS3 SIAH1 OTUB1 JUP CDC42SE2 DDB2 CCDC88B CAPN1 CD55 ITPK1 S100A6 MOSPD3 LMLN H2BC11 NANOS3 PDCL3 TLE5 MFSD12 BNIP2 MSL2 DDX11 TEAD3 MIB1 ATP2B1 AP3D1 ZNF367 S100A10 OTOP3 PINK1 ARHGAP45 RAB5C ANKS6 SLC33A1 ANAPC15 ACTR3 MRPS22 P2RY2 CPNE5 COQ8B BCL3 ASXL1 S100A2 PARP14 USP36 EDC4 NRAS PTK6 SLC38A6 MICALL2 FOXC1 CD82 CYB5B NFATC1 UNC5A TMEM52 KDM6B SUSD1 ABCB8 RHPN2 BAZ2A SARNP ST3GAL4 TOB1 CTSB CFAP126 HS3ST1 TPRA1 MYH14 LRRC27 CPT1A CAPZB NFATC2 PSD3 LRIG3 PFDN1 CYSTM1 CD22 TMED7-TICAM2 CCNI ICE1 GPR39 LRP5 MIER1 CTR9 MYZAP AQP1 PSMD9 RAB11FIP1 YKT6 CALB1 TRIM37 ANKS1A H4C8 CNPPD1 SNX8 SYNCRIP KRT5 ASF1B TNFRSF1A STARD3NL SERTAD3 CALCOCO1 HES4 RALY POLD4 STRA8 AGPAT2 LSR ABTB1 HAUS8 CPPED1 NR1D1 CCNE1 AP2A1 ACO2 NTHL1 WASF2 RSU1 NFIX TUBB3 TRIM36 TUBB2A COQ7 KAT5 SYT8 PUF60 PER2 DOLPP1 CENPO MTF1 DUSP7 USP15 CDC42BPB MSLN TRMT112 SMIM14 PPOX PPIA GOLM2 ZNF487 ALDH3A1 SLC39A4 SACK1E CD63 NCAPG2 KLK11 CTRC SYNGR4 ANXA4 HYKK THSD4 XPA RCC1L CCDC12 LRP10 PIWIL1 PRPF6 ZCCHC4 HEXIM1 GUSB BPHL YWHAQ ZFAT CD46 GRB7 ZBTB35 HEBP2 UBAC1 SIVA1 UBE2N ZSWIM6 PSMG4 MRPL51 KCTD7 AMZ2 AHCYL2 NTRK2 RANBP9 PCNA UCP2 FAM124B VPS37B EPB41L1 SHANK2 SPG7 BCAR3 CDA LNPEP SPACA9 RNF32 ERN2 C10orf143 DNAJB12 RAB11A CHMP3 PHLDB1 BIRC5 CEACAM6 RAP2B SLC16A5 EXOC1 WARS2 PUM2 RPL41 LAMC2 TOM1L2 ARPC5 METTL2A PTDSS1 ZMYM6 TNRC18 SEC31A KLF6 ITGAL ADCY9 KPNB1 GOLGB1 PITRM1 FAM174A SOS1 CACUL1 ACSL5 FOXN2 NIFK ALCAM TMEM126B DYNC2I2 TM2D2 TGFBR3 RALBP1 CHCHD2 SLCO1B3 EIF1 CPEB4 FAM90A26 MYH9 ARAP1 TC2N CEP295NL PGA5 VMAC AGAP3 SSUH2 NR4A1 MAP1LC3C ESRP2 TTC16 ZSCAN20 PIP5K1A PPP1R21 KMT2A ACSS2 STK40 STAT6 CNN2 SPTBN2 DUSP23 ZNF703 CSNK1E PLEKHG6 GRSF1 PTPN23 NTSR1 PMS2 VEZT DDX5 PLXNB2 NHERF1 ZP3 GADD45B N4BP2 INPP5A FAM20B RPS6KA3 WDR55 KLK8 B3GALT2 PTPN4 PEF1 CRIP2 SEMA4B OPA3 MYRFL GUCA2A BTBD16 HEATR5A HCFC2 WDR38 CTNS ECT2 RTL10 RIPOR1 MATCAP1 LBR TMPRSS5 NACA2 PPP1R16B CCND1 FASTKD4 RPL27 C1orf116 KLHL7 EEF2K NDRG1 INPPL1 ASAP1 STYX DOCK5 TP63 SLCO4A1 MPRIP DEDD2 P3H4 MBP RAB5B CARD19 GALNT15 SMPD1 SNX33 PLEKHG2 PHF20 MSANTD4 WASHC2A KIAA1671 RUVBL2 KRT80 BTBD10 CCDC82 PAIP2 PRSS8 TMSB10 EGFR PKP2 E2F2 ZNF140 TMEM219 TTBK2 SRD5A3 SHF FAM168A FUS AGTPBP1 C8G DIP2B KPNA2 KIF13B RNF38 NBEAL1 ANKZF1 ITGA6 SERINC1 SETD1A PRKCSH TMC5 SMNDC1 CAMK2G NLN CCDC85C MMUT TNIP1 ELF1 NINL HYAL1 DSTN GZF1 PRKCI DNAJA1 DYNLL1 ESRRA PBX4 BCAS4 RASSF2 BLVRB NXT1 TGFA MARCHF6 SPIDR SH2B3 MSX2 ZPR1 SGO2 MTCL2 ZNF776 PCDHB1 DIPK2A ATL3 KCTD2 TPPP3 TK2 ZNF581 CYP20A1 NEK8 SRMS EIF2A LRFN4 STX3 SAMD9 PLD6 POLD2 ZC3H4 EFEMP2 FGF1 SLC39A1 ETS1 ARHGEF18 ATXN3 ITGA3 TMTC2 PKM MAP4K4 PDCD6IP ELF3 PSMF1 PDGFB MST1R SQSTM1 ATXN7L3 BCL10 HERC4 HDGF FDPS ODF1 MALL NPHS1 RTN3 STOM VCL DAB2IP ERLIN2 MISP VASP GSDME AKTIP ANKRD33B PICALM SNRPE H2AZ2 PLCG2 ANAPC4 RFESD SUN1 MORN3 ERP29 ROR2 KRT19 SLC38A2 ASPSCR1 GDF5 NNMT CBLC IL40 NADK STX1A IL1B ETF1 TNFRSF6B IER2 PHLDA3 RNLS SPCS3 GTF2IRD2B MARVELD1 CLDN7 PPP1R13L ACVR2A TBC1D1 PA2G4 ZNF76 KYAT1 DIXDC1 JAG1 DYNLT1 YWHAB ZNF276 ATF7 MAP2K3 CNOT12 UBE2E1 AAGAB C11orf24 NARF UVSSA TRIP6 FSCN1 LHFPL2 BAIAP2 ONECUT3 CLCN6 RNF224 METRNL CLPTM1 BCAS3 EIF4A3 BLCAP THAP4 MAT2B EPCAM HDAC7 ZFP36 PPP2R5B MACIR KCTD11 AFMID STK11IP ZNF337 NDUFAF6 TOB2 RPS8 DHX35 FKBP2 YJU2 HES1 BRPF1 PXMP4 DPYSL4 PODXL ESYT2 WASHC2C ZNF292 STAT3 PEX16 MUC2 C6orf62 ZSCAN32 DBI ANKRD16 DDX19A KRR1 AP5Z1 GSG1 CALM1 MMS19 GOLIM4 NDST1 MB SLC27A1 SLC28A1 YWHAZ RAET1L C15orf62 ITGB4 USP32 BAZ1B FOSB RUMY4 ACOT7 FOSL1 TIMM50 CDK2AP2 ZNF133 GPX1 SLC15A4 RAB5A CBX3 HSPD1 HSPBP1 SMIM38 PRKAG1 MYO18A UNC13D ATG2A COQ6 PAK4 NCOA3 SREBF1 C19orf33 CXCL5 PRR36 CS DDIT3 RNF19B FTH1 TAGLN2 SEPTIN10 STX2 WDR13 MGME1 KDM8 GPC1 NXNL2 SHC1 DYRK3 MED19 STXBP3 EIF5A2 CARNMT1 BICRAL EMP1 SLPI FAR1 NSG2 HPD AGRN UCKL1 TMOD3 SNX15 TEDC1 TEX44 SOCS1 ATF3 OGDH FA2H HEMK1 MVK ALDH6A1 PISD ELMOD2 CNIH1 ZNRF2 HNRNPD LIF RUMY1 ZFYVE1 TINF2 PLAAT2 APOBEC3B IQGAP3 TXNDC11 PRKCE PTMA RAB22A MYL11 RIMOC1 SNX19 HERPUD2 NCOR2 TTLL1 FGFR1OP2 ZBTB7A FHIP1B SPATA1 KIF3A ELMO2 RALGDS TACC2 GPBP1 SLC7A5 TMEM248 SPTLC2 CDC42 MED20 NFRKB AP3S1 FNIP1 SPAG7 DENND3 BMAL1 DNAJC5 METTL1 HEXIM2 VPS29 PROCR CLPB SMAD6 MAP3K7CL MOB3A ZNF628 HINT1 CCDC81 UNC93B1 RPS14 SGSM2 ULBP3 KCNIP2 ITPRIPL2 EPHA3 ACTB PEAR1 RPE65 GPT2 DGKD FTSJ1 RMDN3 MIEF2 CFAP46 PTK2B SERPINB5 KRT15 SRSF10 TIMM44 YWHAG USP1 PEBP1 MCAT TRABD SNAI2 PLA2G15 NUP160 SUGT1 UBE2Z PDCD10 VAV2 CST3 STN1 ADRB2 ZHX1 PEMT CLP1 RSRC2 RRP15 EDAR UBE2S RPEL1 SUCO TPM4 VRK2 IFI6 NAB1 R3HDM4 NHSL3 KLK5 C1orf159 PSMB10 NGF ZC3H10 ITGB1BP1 SETX PLEC CCNL1 RNF34 MUC1 LRCH4 C6orf132 ATXN10 ATP1A1 RALA SLC33A2 NDUFAF3 C1orf226 PYM1 SLC6A9 CHP1 SLC22A2 TALDO1 GPR137 ZBTB42 ZNF706 ZMPSTE24 STAT2 JPH2 FAM76B NECTIN1 NT5C SETD4 MAD1L1 SPDYE11 RIF1 RIC8A MIIP C8orf82 KATNA1 USP43 STK38L CYP51A1 GPBP1L1 RAB35 PCSK4 TRAM2 CDCA2 SCFD1 ATG5 FGD4 ZKSCAN2 HNRNPC TMEM125 CIPC HSPA8 EPN1 CD300LF GMFB IZUMO2 CFL1 PC POLR2J2 PAFAH1B2 SLC75A1 CRABP1 GNB2 CDK2AP1 ZBTB38 HS1BP3 POLG2 ALOX12 C4orf36 PLEKHG3 UBE2R2 ZNF33B PMEPA1 GUK1 ZNF500 DUSP1 PPFIA1 VCPIP1 LAMTOR1 BIRC3 INO80C DAGLB MTHFD1 SBNO2 TNFAIP8 CFAP300 HIBCH IRF2BP2 DYRK2 FAM53A ARL6IP6 MFSD1 FBXL19 TBC1D22A CLIC4 DUSP5 CDC14B HMGB1 CYP4A22 VIM KMT5C GRID1 KLC1 EMD CPAMD8 SND1 RPN2 LDLRAD3 AFF4 PTPN1 PDLIM7 NOP53 SEC11A ARRB1 ARHGEF37 SOX13 DUSP18 ZBTB37 EIF5A SLC50A1 CLEC18B FNBP1L TPCN2 ZFP64 GSN STK10 RAB8A PCF11 TRAPPC4 MAP4 CC2D1B STIP1 VCPKMT SEPTIN9 SLC37A4 CSF2 HDAC3 MRPS27 LRIF1 PTGES3 SDE2 NBL1 CHCHD6 GIGYF2 CERS5 THRAP3 MAZ SP4 NTAQ1 CARHSP1 CCNY FBRS VGLL4 AMOTL2 MATCAP2 CEACAM16 PNOC LYSMD3 MYORG ECT2L ZNF335 EEIG1 AFG3L2 TSC1 BRD3OS CLDN4 GET4 ATRIP PWP1 PLP2 ZNF143 TRAF4 NRL SLC38A12 TET3 CHST15 MED31 ATF1 CDK5RAP2 SLC2A1 S100P RPE PERP GSK3B RAC1 CCL20 SELENOW MICU1 TMEM185B SRPRA DNAJC13 STMP1 PCNX3 SNRNP200 MAF1 SIRAL1 PAFAH1B1 C11orf98 GLI2 ATP5F1E XDH PTP4A2 GPIHBP1 EIF3M INSIG2 IRF1 HYAL3 IQGAP1 ACAP2 BBS1 TESMIN SLC29A2 FUT4 AHRR FAM228B NME7 TMEM222 ZFPL1 SYVN1 SLX1B CENPX TRAPPC9 LPIN3 FBXL12 GPRC5A SAP30BP SCN4B SLC35C1 TCF7L2 PTTG1IP UBA52 CNOT9 MAFK PSCA CENPH SLC8B1 JMJD1C SIX5 TOMM40L TMEM170B LMNA SPIRE2 ZNF860 TBC1D8 SULF2 TIMCC LTBP3 PIM1 HSH2D ZBTB7B NEMP2 RNF19A CSE1L TUBB4B NAGK EIF2S3 HNRNPL PTPN18 STARD4 KAT6A SNAP29 ABCB6 MRPL55 CAST RPS6KA5 OAF PANX1 BPTF B3GAT3 S100A11 NRP2 CYP1B1 CD320 ATXN1L CCNT1 SLC9A1 PNPLA7 FAAP24 WDR43 CHAC1 KIF16B LCN2 RBMXL1 SRP68 EIF4B MNT FLNB PRKAB1 LAP3 XPO6 EBF2 AHNAK2 ZCCHC7 TRIM8 FSTL3 CIZ1 MEAK7 NCF1 LMTK3 ETFBKMT GATAD2A RUBCN GOLGA7 SH2D3A DDX43 SHH NYX ATF2 C3orf52 ITCH HRH1 EFNA3 FLNA ZNF784 ECE1 CDH1 FNDC11 ISOC2 HSPH1 WIPI1 RTF2 THAP12 TCF3 PCDH1 CRYZL1 MN1 TRIP4 AK7 BLOC1S1 CREBRF TBC1D2 CNPY4 ITPA MTMR14 ACOT11 MARCHF7 SLC25A20 PLTP SLC25A45 GM2A PRCP NIBAN2 ACTL7B RASSF7 TMEM200B P4HB LRFN3 MDK SP1 FBXO48 DOT1L SERTAD1 ACTR2 TBC1D13 MEPCE RABEP2 BABAM1 IGF2BP3 RHOF GJB3 ACTR5 FBXO33 PPP2R3C SPSB1 CLTB UNKL BHLHE40 ARHGEF19 PPP6R1 ZNF446 DYNLT4 GPR37L1 ZNF438 DNAJB2 HNRNPK VWA3B TUBB6 DLGAP4 PPL F11R VPS26C LLGL2 INAVA SH2D3C EFCAB14 DMXL2 EIF6 FKBP9 ASL PLIN3 SEC14L5 GSE1 AMN1 MED29 MBOAT1 RNF223 PLK3 DCP2 FAM177A1 LMO7 GFM1 LDAF1 NAIF1 SKA2 HAPSTR1 LRP8 INF2 AGA GTF2IRD2 NOLC1 LARP1 CNOT8 SCAF1 BCAP29 DOCK6 RPN1 SH3GL3 CIRBP ZNF696 TRIQK GNAI3 ELL LUC7L2 ATG16L1 ANXA2 BEGAIN RFX2 POFUT2 RPL13 CPT1C CEP55 SMG1 TRIP10 DYNLRB1 SNX29 GFI1 TPM3 ARHGEF1 ZNG1A ETAA1 TPCN1 GGA1 MGLL DNAAF3 HSPB1

Column: 41467_2025_66007_MOESM8_ESM.xlsx-Basal_KLF5_peaks-Nearest_Ensembl
Genes (920): NKX6-2 COX7C NEK1 MAP1LC3C KCNS2 ATP1B3 STAC LMNTD1 CPHXL ETV1 TMEM184A AQP7 LRRN3 UGT1A6 CDC7 CLIC4 CNTNAP2 CIMAP3 PXN PTPRS IQANK1 SLCO4C1 SDC1 CST3 PLLP PMP22 DCAF8L1 UBE2E3 SH3BGRL DEFB126 TPBG TACSTD2 RSPO2 EDEM3 TMEM108 ABHD2 FOCAD ITGA3 SGIP1 CAVIN4 ADIRF ZSCAN4 RAB27A MRPS10 OR2G6 LRTM1 NIPA2 KCNC2 PTPDC1 C12orf57 MMP16 SUN1 ARL6IP6 KLC3 COX6B2 TCEA2 GRM5 LSM14A WDR72 PKP1 CD38 SLC7A2 SUSD4 TENT5D SLC9A2 TRPC7 APC2 IER5L PKP4 ARMH4 GJB3 ALCAM CASQ2 SLC25A45 DCLK1 TP53BP1 ATF3 PRAG1 RNF19B GPR4 UNC5D RPTN LENG9 OR13G1 MT1X SELENOS OR9A4 TACC3 PLCXD3 TARDBP LRRC58 WDR36 EI24 AUTS2 NMUR2 GXYLT1 DYSF LRRC9 GSE1 CD86 VEGFA CDH18 CST7 INTU PSMA1 CMIP COPG1 SMG9 PRR5 CCND2 OTOGL NTNG2 BTNL9 FYB1 ARRDC3 TMEM95 RIN2 AACS PDGFB FAM153A CIC PGS1 TGFB1 FAM170A TRIB1 CKM BARD1 FGF14 LEPR GSDMC SLC25A24 EPHA3 CACNA1C C13orf46 CBLB STX11 MMP13 RAC1 GDPD3 ST6GALNAC2 ARHGEF4 OR9Q1 EML2 RABGAP1L SLC35D1 TNNT1 KIF6 OXCT1 PTGER4 SERPIND1 IRF6 BCAS3 LYPLA2 CDS1 KLHL21 RUNX2 SLC16A7 FURIN SCRN3 CLIC5 FSTL4 CAND1 EIF3M OR6C3 GJB7 NEDD4 PPP5C NMU HS3ST5 NEB CD46 DAB2IP SNAI3 VGLL2 ADAMTS20 KDR SDC4 SLC26A7 DSP PTK2 TINAG MAST4 RASEF ANO5 BCAR3 CSMD3 DAB1 CAMK2A HLA-A PHACTR2 LIMK2 PLEKHA5 GLI4 FBXO33 FSCB SLCO1B1 MAGEB5 PCDHAC2 ITGA6 ZNF579 SFN MYO18B CTAGE1 CHD1L C1QTNF7 CYP24A1 ZNF774 ACSL3 LYSMD4 CRTAM ALDH5A1 ATXN7L1 PLSCR3 FXYD3 UNC13A FER1L6 SERINC3 EPB41L4B IL15 RAG1 COP1 LINGO2 NCALD SP3 NBPF15 TPR BAZ2A SCEL MTPN SESN3 USP46 RASSF5 NFE2L1 RELL1 CYP3A43 ABCB9 IRAK2 ANTXR2 RPL39L G2E3 VWC2 TMA16 MACF1 LPXN NPTN SYT1 CTNNB1 ZNF749 MKNK2 SLC27A5 PPM1N PCP4 CXXC4 GABRR1 SYNPR ARHGAP6 ITPKA LMBRD1 RAD51B TMCC2 TMEM163 RGS3 FAM120C SEMA6B AMOTL2 HTR1E PDHA2 SUMF1 EPPK1 HHIPL1 AEN SNX29 RSRP1 KRR1 LRP2 PRB4 KIF5C SLCO3A1 H6PD GCOM1 IQCJ RCBTB2 LRRC8D ZFP90 STXBP6 GLDN SLC1A5 ALDH3B1 OR52D1 ARHGEF19 EGF ZNF362 USP32 NBDY CLXN EXOC1 CDKN1B HTR2A MUSK LDB2 SPAG17 NFKBIZ EFHC1 GALNT13 KRT17 UBE2F SEMA4B TMEM178B JRKL SH3PXD2A ACSBG2 MFN2 FGF12 ACRBP PRSS16 RADX KLF12 KANSL3 BNIP3L ACER3 LMAN1 FGD3 CSNK1E SYT14 FOSL1 PTMS BTG2 SCN4A CADM1 DCDC1 TINCR IFT38 ADGRG1 PDLIM5 OR5M11 BMAL1 TOP6BL TSPAN14 MINDY3 CD96 TMEM45A ELAVL3 HS3ST6 CDC42EP4 PTPRO SAXO6 POLR2M TPPP CTNNBIP1 PPARGC1B RNF225 SYT10 TCF25 OSTF1 ZNF469 KHDC1L CASZ1 TUT7 ATP5PF ZNF616 PHF21B IPPK PYROXD1 RDX CD109 KREMEN1 EMP2 RBP1 PREX1 HOMER2 RYR2 ZNF28 ZNF600 LOC124906010 GSN ADGRV1 NDST1 CPNE3 NKAIN1 RUNX1 RHCG ZNF133 TBC1D2 CLMB TSLP EMC10 SLC12A4 ACER2 ERICH6B PDE11A ZNF331 KLF13 IQGAP1 EMP1 GGA2 PHLPP1 ADGRG2 CFAP97D1 TCP11L2 JPH3 TNFSF14 WASF2 SLC8A1 LAMA2 HINT1 ST3GAL4 MARCHF1 MYO10 ANKDD1B TSPAN2 PDE3B UTS2 GPR146 DNAJC3 ARMH2 KCNA5 MPZL2 TLE3 CYP2C8 IGFL1 LRP12 SKA1 IGSF11 LLGL2 ASS1 GARIN6 IL33 MECOM KLF8 RBP2 SNX30 CAMSAP1 HACE1 NUDT12 HYCC1 SELENOK ANAPC11 OAT TBC1D32 ARHGEF16 C5orf63 ZNF320 CDCA2 MTDH ERCC6L2 DNAH17 GOLM2 UTP4 DENND1B PAG1 BMPER SYT5 DMP1 NKX6-1 NOVA2 ARMH1 LRRC49 PRUNE2 HRK ANGPTL2 KCNU1 PLEKHN1 NSD2 BCAS4 ICA1 PLPPR1 CAPN8 ZNF134 ASCL2 RPAIN SHB PADI1 CRISPLD1 CSRNP3 MPHOSPH6 TNIP2 KLF15 SLC6A18 ENTREP1 ABRAXAS2 RBM41 ODF2L PACSIN2 SESN1 RNF180 PLEKHG6 NOD1 NIBAN2 NBPF9 GDF15 GRIP1 PPP1R13L ADGRL4 TXNDC8 ERCC1 SLC9B1 IMMP2L RGS7BP CCSER1 GPR153 SSBP2 RAPGEF1 XPNPEP1 MEF2A TNS4 SACK1B PPP1R9B SMAD2 COL7A1 GLRA3 TMEM260 TMEM250 ALG10B SOX14 CDK20 KCNB2 TEX13C FIBIN PRKCG ZDHHC11B OR4C13 FAM78B NAB2 REEP4 MYO1D C11orf87 HECW2 PGAP1 WNT7B DNAJB2 LHFPL7 NPAS3 SUSD1 KCNQ2 CST9 SLC2A1 FAT3 DLGAP4 C1GALT1C1L CNTLN KRT74 CHST5 IFFO2 DAGLA EFR3A USP10 TSKU BBX C9orf72 ELF3 TERF1 ZDHHC11 LPCAT4 PLEKHG5 TSPYL5 KLHL29 SMAD7 TTC23L ABHD17C FOXK1 PEX2 CLCNKB AGBL4 ABLIM1 NDRG1 KCTD12 MMP8 RAP2A XIRP2 DNAI2 GNA15 SV2C SPACA9 PEDS1 ICE1 TONSL NFE2 CSF2 RALYL PI3 MTHFR AQP3 ATP5MC3 TRPV4 CDH8 ADAMTSL4 RPS27L BTN3A2 FLRT1 MYH9 FLT3LG CALN1 NPIPA7 SCFD1 SLC27A4 ARHGAP21 ARHGAP42 POLL SLC30A7 IL31RA MRM3 STOML3 RTN2 TSTD2 CELA3B USP43 FAT1 PTK6 PPARGC1A GALNT3 CNBD1 ANXA2 SOCS1 FSCN1 RFX4 WDR11 FAT2 SORCS1 GNG8 DDX18 CDH2 MCF2L COLGALT1 KMT5C MTSS2 CDC42BPA SDR42E1 TYR STARD13 GPR52 PERP SPATA17 SPTBN2 TRPA1 ARHGAP39 WNT7A MYPOP KRTAP9-1 DFFB DLG2 B4GALNT1 IQUB ACTL7B PKN2 SVOP ME1 FLNC AQP2 ABCA1 JMJD1C MCHR2 OR9K2 PDLIM4 SHISAL2B SRC ATF5 SNIP1 SLC36A4 IFRD1 CMYA5 GRK7 PGRMC2 NARS2 OSBPL3 PARD3B ARHGEF37 RASAL2 GAS1 RPH3A THBS1 IMP3 ZNF648 CCL11 CD9 FBXO7 LUZP2 ADAM20 PRDM9 SPOCK3 ZNHIT6 S1PR1 LPAR6 SHOX2 ALDH4A1 SH3TC1 PIGU NBPF12 NKX3-1 RPRM PLA2G4E UBE2Q2 ALPP PCCB ARID5B NOD2 TPST1 FBRSL1 LFNG CCDC185 CITED4 MMD PIK3C3 NRXN3 CYRIA TIMELESS RFPL4B HLA-DRB1 EPS8L3 MICALL2 KHDRBS3 PIM3 COL28A1 LDLRAP1 CROCC SYTL1 ADGRL2 NRN1 TEAD3 NALF1 COX6C OCIAD2 TARBP2 LNPK TANK RXRA PRRX2 AKAP13 GRIA1 SAXO5 MRPS18A POC5 SOX13 SCML4 RAP1GAP ADAMTS6 TBX15 TMC6 B3GLCT CDKN1A FOXK2 TTLL1 EBPL ASAH2 RGS6 EGR3 CCDC187 ZBTB48 SLCO1A2 KCNH8 HBEGF RPS24 HASPIN MOB3C ZNF750 PCDH18 CDHR2 ANXA8L1 SLC22A11 CYTIP CAMTA1 MME STK24 CD47 SBF1 TNNI3 ALG6 TNIK KCNH5 POU3F4 SH3BP2 MICALL1 CCDC8 TMEM135 CYP26B1 LYPD5 NKD2 PPP1R14C SIX2 KICS2 JMJD7 DRC11 ASB12 CCDC24 HES2 LRRC70 BMPR1B MAGEA10 TRIM32 GCNT1 RAI14 MVK ATP5MC2 FRMPD4 ADAMTSL1 NMNAT2 PPCS TGFBI SSR1 FAM47A OR11H1 BACH2 CELSR1 SLC17A9 TLCD5 STK31 CCNDBP1 CNTNAP5 CCDC152 ANKDD1A GRAMD4 MYO5C MANF MPND ATP10B EPB41L3 LTK TOM1L2 MDGA1 C15orf40 SOX6 ARSA PEX14 ABHD12 FBXL18 PLAC8L1 E2F7 KCNQ5 RASA3 MAGI3 SCARB1 ELK3 TP53I11 C16orf54 SPDYE1 PRKCB PTPN1 PHLDA3 DENND3 CALCOCO2 SLC34A1 BCAT2 PHACTR4 HSPB8 FAM76A CCN3 TMOD2 RHOV SERHL2 KCNIP4 TP73 GDF6 TTC28 CACNA2D4 ORAI3 ZBTB2 KIF12 CBLN4 TRMT5 BTC CHRM3 RIPPLY2 SFTPD FLOT2 LCORL MTRF1 RHOU LHX8 CDYL2 RAB3IP MARCHF10 PRKACB AGR3 ZNF841 EED ELOVL7 H2BW2 CFHR3 PLCB1 BAAT RGS1 ARHGAP30 UNC80 DNAH3 PPP1R3A RMI2 DCHS2 TMC3 CCR7 MMP12 TJP1 HEPHL1 ITIH6 SERTM2 QTGAL PCDH11Y DMPK CEL ABTB3 SYPL1 MB21D2 NAPB CATSPER2 HIF3A CMC1 HENMT1 KCNJ2 NTRK2 KRT78 C11orf91 NELL2 PTPN6 CHMP4C CELSR2 OSBPL11 OBP2B SOX5 CKAP4 TTC17 TRPS1 NECTIN1

Column: 41467_2025_66007_MOESM8_ESM.xlsx-Basal_KLF5_peaks-Gene_Name
Genes (919): TTC28 SLC9B1 NKX6-2 ARMH2 NEB ATP5MC2 PSMA1 DFFB REEP4 OR9A4 ANXA2 NDRG1 PLA2G4E FBXL18 TPST1 LRRC9 PIK3C3 PHF21B E2F7 FOXK2 FURIN ZDHHC11 ELAVL3 ARHGAP6 ATP10B PCDH11Y PLAC8L1 TNNI3 CDS1 EFR3A OR9K2 COX6B2 ANKDD1A PAG1 CDCA2 TMEM184A IQUB SYT5 ARMH1 RDX TXNDC8 SKA1 AQP3 TEAD3 TSKU PRAG1 CST7 PTMS NOD1 FIBIN LRRC70 KIF6 LDB2 CPHXL SPACA9 ICE1 PHACTR2 GRAMD4 EDEM3 OR11H1 KANSL3 PLPPR1 PEDS1 AUTS2 COLGALT1 SFN PRRX2 MYO10 RBM41 NCALD IFT38 TMEM45A GRIA1 WNT7B NTRK2 TGFBI EMC10 KCNQ5 PARD3B PTPN1 RELL1 PRKCB ARHGEF19 AMOTL2 UTP4 EMP1 ADGRL4 SCML4 ATXN7L1 SCFD1 GLDN TTC17 ADAMTS6 SCARB1 DEFB126 GPR146 ABHD17C KICS2 RPTN EMP2 CCDC187 NFE2 TSLP ENTREP1 ALPP CASZ1 KIF12 EI24 SLC34A1 SESN1 IMP3 ZNF362 EED TJP1 ELOVL7 BTN3A2 TBX15 SYPL1 TEX13C KCNJ2 EPS8L3 RNF225 TMC3 TRPC7 BMAL1 SRC CDKN1A BTG2 LRRC49 EPHA3 IL33 CKM MMP12 IL31RA DRC11 MVK ANO5 SBF1 DENND3 MPZL2 CNTLN GARIN6 SOX14 SYNPR CELSR2 TOM1L2 IQCJ EPB41L4B CAMTA1 LTK RAC1 PLCB1 NEDD4 MPHOSPH6 SLC36A4 ABRAXAS2 TSTD2 C1GALT1C1L RASAL2 TNS4 CDKN1B IQGAP1 GDF6 CALN1 SERHL2 TSPYL5 ERCC6L2 CCN3 ITGA6 TINCR HSPB8 CDH2 HTR1E RFPL4B ARHGEF4 RPL39L JPH3 RNF19B RPS24 RBP1 CCSER1 OR6C3 CRISPLD1 TP53BP1 IMMP2L LPAR6 DAB2IP SERINC3 LLGL2 XPNPEP1 CEL LRP12 FOSL1 PRDM9 TRPS1 SNIP1 H6PD GJB7 ELF3 CSRNP3 SNX30 CITED4 COP1 MRM3 MUSK ZNF133 PPP1R9B SP3 UBE2E3 OTOGL KRT74 PTK2 SNX29 HIF3A KCNC2 ZSCAN4 FLOT2 KCNA5 CST9 RASEF SSR1 DYSF IQANK1 AQP2 ZBTB2 WNT7A STXBP6 TMEM135 RAP2A ABCB9 PADI1 MMP16 TARDBP NBPF15 ZNF28 SH3BP2 SOX6 MB21D2 SH3TC1 PIM3 RSPO2 PDE11A SYT10 KREMEN1 SFTPD FSCB MRPS10 UNC80 MYH9 MINDY3 HINT1 KRT17 PEX2 FAT2 SOX5 FOCAD RGS7BP CD38 LNPK KRTAP9-1 SPDYE11 DSP LINGO2 PRUNE2 CDC42EP4 SLC27A4 LPCAT4 LRRC8D CD9 TNIP2 TMEM260 FLNC ARHGAP39 PGRMC2 CELA3B CCL11 RASSF5 JMJD7 ANGPTL2 TTLL1 KLF15 TPBG OSBPL3 AKAP13 NBDY SLC27A5 FER1L6 MDGA1 GLRA3 KLHL29 IRF6 NAB2 CLIC5 SLC9A2 RNF180 RPH3A ITPKA MYO1D PTPDC1 CHST5 HRK OR5M11 CAVIN4 PTPN6 ADGRG1 PREX1 MRPS18A ACSBG2 JRKL SLC30A7 RIPPLY2 SH3BGRL GNG8 KCNIP4 B3GLCT NEK1 KHDC1L AACS CHD1L CIMAP3 KCNH5 TMEM108 DLGAP4 NALF1 SLC8A1 FAT1 PKP1 PIGU BAAT HEPHL1 SORCS1 USP10 CTAGE1 BAZ2A MFN2 IPPK TP73 ARHGAP21 EBPL TNIK TNNT1 AGBL4 PTK6 SLCO1A2 ANAPC11 SAXO5 ADAMTSL4 ETV1 KCTD12 EPPK1 RHOU ADAM20 GDF15 HLA-DRB1 CDC42BPA TRMT5 CALCOCO2 IFFO2 ADGRL2 POC5 TNFSF14 RASA3 GPR52 SLC26A7 MICALL1 BMPR1B CLIC4 CDYL2 MOB3C FAM47A CAMSAP1 RSRP1 DNAJC3 PDGFB TUT7 HECW2 QTGAL PKP4 OR2G6 LAMA2 PDE3B C12orf57 COL28A1 SYT14 PHLPP1 PGS1 NPTN CYP3A43 PPARGC1B SAXO6 ATP5PF UBE2Q2 ARHGEF16 CAND1 PLEKHA5 RYR2 CYP2C8 SUN1 STAC OR9Q1 CRTAM GGA2 POLL CMYA5 MAGI3 C11orf91 INTU ATP5MC3 FAM78B GSE1 NFE2L1 UTS2 BCAS4 ANTXR2 CCDC8 DAGLA LFNG ANKDD1B TPR LHFPL7 ELK3 BNIP3L TANK RGS1 TBC1D2 HACE1 HTR2A ARL6IP6 MAST4 ASS1 MYPOP SOX13 GSDMC AGR3 SEMA6B PLLP PCCB EFHC1 GLI4 CD46 MYO18B ALG6 OR4C13 MTDH ARRDC3 BTNL9 SYT1 ANXA8L1 LENG9 ARID5B NMNAT2 SH3PXD2A DAB1 CST3 CLXN SESN3 ABLIM1 SPDYE1 CNTNAP2 TTC23L EXOC1 TERF1 KLF13 CFHR3 LUZP2 SELENOK USP43 ABHD12 SLC17A9 COPG1 SOCS1 FBXO7 PACSIN2 MYO5C FGF12 CACNA1C ADAMTSL1 CNTNAP5 MTHFR RAPGEF1 LRTM1 SHISAL2B CADM1 FLT3LG OAT ACTL7B ACSL3 HS3ST6 TMEM250 MEF2A PTPRS ARHGAP42 APC2 MTSS2 MME TYR GAS1 OR52D1 MT1X NMUR2 CCND2 KCNQ2 CNBD1 SLC12A4 IL15 RMI2 TMA16 HS3ST5 CTNNBIP1 PTGER4 BBX SLC1A5 FYB1 SPAG17 GRIP1 IFRD1 PDHA2 ZDHHC11B ORAI3 NPAS3 NECTIN1 CSNK1E TCF25 PRKCG ZNF616 PDLIM5 ERCC1 PGAP1 GPR153 CCDC152 PCP4 LPXN C1QTNF7 MTRF1 ZFP90 ABTB3 VWC2 SLC35D1 LMBRD1 CCR7 DNAH17 GNA15 BCAS3 EGR3 UBE2F ADIRF RAD51B ZNF749 ALDH4A1 GDPD3 TBC1D32 VGLL2 SLC2A1 CD109 SCEL C5orf63 NIBAN2 SERPIND1 MCF2L FAM76A RGS6 NKD2 DCAF8L1 C16orf54 HES2 ARHGEF37 TENT5D GOLM2 FAM120C DCLK1 DNAI2 KDR ASB12 TLCD5 FBXO33 NRN1 SLC22A11 TGFB1 TOP6BL SMAD7 THBS1 RIN2 ALDH3B1 TMEM163 STARD13 ST3GAL4 TP53I11 SLC6A18 WASF2 LMAN1 KLHL21 CELSR1 ACER2 CPNE3 STX11 ACER3 PYROXD1 SHB TCEA2 CKAP4 PLSCR3 CLMB ZNF320 EML2 C9orf72 UNC5D CFAP97D1 MCHR2 CCDC185 RFX4 PKN2 KRR1 ABCA1 IER5L PRSS16 PRR5 GRK7 CATSPER2 MAP1LC3C TMEM95 NOVA2 NKAIN1 ZNF469 RGS3 ATP1B3 DCDC1 RAB3IP POU3F4 S1PR1 FGD3 DCHS2 DNAH3 BARD1 H2BW2 LYSMD4 CDH8 SLC7A2 SLCO1B1 CTNNB1 SPATA17 NIPA2 NARS2 SYTL1 USP32 LHX8 NOD2 NBPF12 CSMD3 PHACTR4 AEN SLC25A24 SCN4A MTPN CDHR2 ACRBP KCNB2 CLCNKB MPND ZNF648 COL7A1 KCNH8 HOMER2 SUSD4 WDR72 BTC ARSA RAI14 EIF3M CASQ2 RPAIN CMIP FSTL4 FBRSL1 COX7C LIMK2 OR13G1 CIC CD47 SCRN3 CDK20 DMPK TINAG RAG1 CD86 SSBP2 DLG2 CAMK2A SGIP1 GABRR1 HYCC1 FXYD3 PMP22 TRIB1 KCNU1 CYP26B1 PTPRO C13orf46 TONSL GRM5 OCIAD2 CYRIA SLC16A7 EGF NELL2 TSPAN2 OBP2B POLR2M CDH18 FOXK1 PLEKHN1 PEX14 SEMA4B ARHGAP30 HLA-A ZNF331 EPB41L3 OSTF1 RUNX2 TMCC2 MANF CCNDBP1 SUSD1 OSBPL11 WDR11 SDC1 ZNF134 RTN2 NFKBIZ LRP2 GCNT1 G2E3 GJB3 SMIM38 CAPN8 USP46 JMJD1C ZNF600 FLRT1 ABHD2 PLEKHG6 RHOV SLCO4C1 SHOX2 MACF1 CSF2 FAT3 LRRC58 ALCAM XIRP2 MAGEB5 ARMH4 TMC6 NAPB KLC3 MECOM CHMP4C SNAI3 TARBP2 RCBTB2 DENND1B SDC4 HBEGF PPP1R13L FSCN1 NKX6-1 TSPAN14 TCP11L2 COX6C NDST1 RAB27A NUDT12 PCDHAC2 TMEM178B SMG9 ATF5 PI3 PDLIM4 ATF3 LSM14A NBPF9 B4GALNT1 TPPP CYP24A1 GCOM1 PPM1N UNC13A RADX GALNT3 HASPIN LDLRAP1 PPP5C SPTBN2 RAP1GAP ZNF750 NPIPA7 WDR36 PPARGC1A NKX3-1 MICALL2 ALG10B PLCXD3 CXXC4 ZBTB48 GXYLT1 SMAD2 NRXN3 DDX18 MAGEA10 CBLN4 RALYL SLC25A45 ODF2L PPCS LMNTD1 RBP2 CHRM3 ADGRV1 TLE3 GSN TACC3 PLEKHG5 CD96 NMU FAM170A ZNHIT6 TRPV4 ASCL2 SVOP RABGAP1L STOML3 C15orf40 VEGFA CROCC RPRM SERTM2 FAM153A SDR42E1 HHIPL1 ASAH2 LYPLA2 CBLB BMPER CYTIP RXRA AQP7 DNAJB2 CDC7 PXN ALDH5A1 RPS27L ICA1 TRPA1 STK31 TRIM32 ADGRG2 ME1 ZNF774 KIF5C ST6GALNAC2 IGFL1 LEPR SELENOS GALNT13 TACSTD2 BACH2 SLCO3A1 KRT78 HYDIN MMP8 PERP FGF14 PRKACB FRMPD4 ITGA3 TIMELESS IRAK2 AHRR PPP1R3A KMT5C NSD2 MMD GRIFIN LCORL PPP1R14C CACNA2D4 GPR4 IGSF11 BCAT2 PRB4 RHCG ERICH6B KCNS2 SV2C ADAMTS20 KLF8 HENMT1 LRRN3 SIX2 TMOD2 MKNK2 ZNF841 LYPD5 OXCT1 UGT1A6 NTNG2 SACK1B PCDH18 PHLDA3 STK24 DMP1 KLF12 CMC1 C11orf87 CCDC24 ITIH6 SPOCK3 MMP13 KHDRBS3 ZNF579
